Gene lists read by software from the paper's tables and supplementary files (Rummagene). Names were converted to human gene symbols, whatever the organism studied; row order is not kept.

Genes (5): RACK1, GAPDH, ISG20, IFIT3, ISG15
Column: TBED-2025-9584967.nxml-Table_3-Name

Paper: PMC12697816
